Paper: PMC6359948
Gene lists read by software from the paper's tables and supplementary files (Rummagene). Names were converted to human gene symbols, whatever the organism studied; row order is not kept.

Column: v1.xml-Table_3-Closest_gene
Genes (12): ABO, SSR3, GBGT1, ARHGAP27, ADAP1, HOXB8, SKAP1, HOXD4, MAPT, MLLT10, ABHD8, HOXB3

Column: v1.xml-Table_5-Gene
Genes (5): ARHGAP27, HOXB3, SKAP1, MAPT, ABHD8
